Paper: PMC12159441
Gene lists read by software from the paper's tables and supplementary files (Rummagene). Names were converted to human gene symbols, whatever the organism studied; row order is not kept.

Column: main.nxml-Table_2-Gene
Genes (11): AGBL1, ALCAM, CADM1, CREB5, DPYD, FOXP1, HES4, IL15, KCNIP3, NPNT, PTPRG

Column: main.nxml-Table_3-Gene_name; mmc3.pdf-20-Table_3_A_total_of_61_LCS_significant_genes_FDR_0_05_in_phenotypes_β-amyloid_of_cell_type_microglia
Genes (26): ALCAM, ASAH1, ATG7, BNC2, CHSY3, DPYD, ELF2, ELL2, FOXP1, GNB4, IL15, MANBA, MAP3K2, PNISR, PRKAG2, PRKCE, PTPRG, RAB3GAP1, RSRC1, SHPRH, SPP1, TBC1D1, TRA2A, UTRN, XPR1, ZNF618

Column: main.nxml-Table_3-Gene_name_1
Genes (24): ADAMTS17, ADK, APOE, CACNA1A, CADM1, CPM, CTSD, CYTH1, GAS7, GLDN, IRS2, MBP, MYO1E, NCOR2, NLK, NPEPPS, PRKCH, RCOR1, RPS6KA3, RYR1, TANC2, TNRC6B, XYLT1, ZNF331

Column: main.nxml-Table_4-Gene_name; mmc2.xlsx-Tangle_density-gene_name; mmc3.pdf-21-Table_4_A_total_of_24_LCS_significant_genes_FDR_0_05_shared_in_phenotypes_tangle_density
Genes (18): CADM1, CREB5, DPYD, FANCC, FOXP1, IFNGR2, IL15, KCNIP3, MID1IP1, NT5DC3, PFKP, PLD5, PTPRG, RGS7, SLC6A9, SUMF1, VCAN, ZNF521

Column: main.nxml-Table_5-Gene_name; mmc2.xlsx-Cognitive_decline-gene_name; mmc3.pdf-23-Table_5_A_total_of_25_LCS_significant_genes_FDR_0_05_shared_in_phenotypes_cognitive_decline
Genes (18): AGBL1, AGMO, ALCAM, ALDH1A1, ASPA, DPYD, GPR158, HES4, KCNIP3, MBOAT2, MEIS3, NPNT, PDE10A, PPA2, PTPRG, RPH3A, SCGN, TAFA1

Column: mmc1.pdf-2-Gene_name; mmc3.pdf-28-Gene_name
Genes (8): CREB5, DPYD, FOXP1, HES4, IL15, KCNIP3, NPNT, PTPRG

Column: mmc2.xlsx-Beta-Amyloid-gene_name
Genes (80): ADAMTS17, ADAMTS2, ADK, AGBL1, ALCAM, APOE, ASAH1, ATG7, ATP6AP1, BNC2, C1QTNF7, CACNA1A, CADM1, CHSY3, CPM, CREB5, CTSD, CYTH1, DPYD, ELF2, ELL2, EYS, FGF1, FOXP1, FRMD6, GAS7, GLDN, GNB4, HES4, HHIP, HMGN2, IL15, IRS2, MANBA, MAP3K2, MBP, METAP1D, MFN1, MKRN2OS, MYO1E, NACC2, NCOR2, NLK, NMU, NPEPPS, NPNT, PHLDB2, PNISR, PRKAG2, PRKCE, PRKCH, PTPRG, QTRT2, RAB11A, RAB3GAP1, RCOR1, RERG, RPA3, RPS6KA3, RSRC1, RYR1, SHPRH, SLCO3A1, SPP1, SST, STRADB, SYNC, TANC2, TBC1D1, TMEM50B, TNRC6B, TRA2A, TRAF3IP2, UTRN, XPR1, XYLT1, ZMYND8, ZNF331, ZNF618, ZPBP
